Source: Rummagene, which extracts columns of genes from supplementary tables. Genes are given as human symbols even where the study used another organism, and not in the table's order.

Genes (7): NSMCE2, DHX8, UBE2H, EXOC1, PROK2, ENPP2, PSMG2
Column: elife-62337-supp3.xlsx-suppTable_15snps-Unnamed_3
Caption: the phylogenetically close non-permissive strain, Y12, but different from the closely-related permissive strain, UC5 (**Supplementary file 3**)  Missense polymorphisms in the 90% credible QTL interval for plasmid instability.The table lists missense polymorphisms shared between the non-permissive Y9 and Y12 strains, but distinct from the closely-related plasmid-permissive strain, UC5, and the permissive laboratory strain, BY4742

Paper: PMC7652418
